Paper: PMC3553580
Gene lists read by software from the paper's tables and supplementary files (Rummagene). Names were converted to human gene symbols, whatever the organism studied; row order is not kept.

Column: v1.xml-Table_1-GeneSymbol
Genes (19): SPP1, ADAMTS13, VTN, THBS2, TNF, TIMP3, LAMA3, MMP3, CCL2, ITGA5, SPARC, TNC, MMP12, VEGFD, FN1, CDH1, PLAU, VEGFA, SELP

Column: v1.xml-Table_2-GeneSymbol
Genes (21): VEGFA, VCAM1, HGF, ADAMTS13, SPP1, ITGB4, CDH5, MMP9, EFNA1, THBS1, MMP3, CCL2, LAMA2, ID3, FGF6, CD44, VTN, FN1, PDGFA, PECAM1, TIMP3

Column: v1.xml-Table_3-Gene_Symbol
Genes (9): VEGFA, FN1, ADAMTS13, TIMP3, MMP3, CCL2, PDGFA, VTN, SPP1
